Paper: PMC11754080
Source: Rummagene, which extracts columns of genes from supplementary tables. Genes are given as human symbols even where the study used another organism, and not in the table's order.

Column: mmc2.xlsx-BP_0μM-Unnamed_13
Genes (82): KRR1 STAU1 HSP90AA1 SMARCE1 LUC7L2 KRT5 PDIA6 MRPS30 WDR12 KRT17 TXNDC5 HNRNPF RPL8 YBX1 KRT9 TUBB ANXA2 EIF2S2 FYCO1 EEF1A1 RCC1 NDUFV1 DCAF13 FSCN1 KRT1 DARS1 RPL29 KRT78 AZGP1 MUC16 CDC27 KRT77 LARS1 NLE1 ACTB DSC1 AHCY KRT8 KRT18 RBMX2 KRT16 LRP5 CTBP2 KRT2 ARG1 EIF4A3 PRDX1 EIF2S3 PSMC2 KRT10 RUVBL1 SERPINH1 DDOST CLPX DEK CMAS ACTL6A RBM34 RPL3 TUBB4B EIF4A1 RUVBL2 S100A8 HNRNPH1 KRT14 DIRAS2 TUBA1B DLST FLG2 H1-3 HBD DSG1 EEF1G RPL4 ATP5F1B ALB FEN1 DDX39B LACTBL1 RPL6 ATP5F1A KRT6B

Column: mmc2.xlsx-BP_7μM-Unnamed_13
Genes (141): ACADS ALDH9A1 RRS1 PAFAH1B1 EIF4A2 ATP5F1A FEN1 PSMC2 MRPS30 HSP90AA1 SMARCE1 IQCF5 ALDH3A2 GAPDH DIRAS2 ANXA2 HNRNPH1 LYAR PDIA6 KLHDC10 RRP1 HADHB GALC SLC2A1 SSB EIF2S3 RPL4 KRR1 KRT14 SEPTIN7 PSMC5 DKC1 ACTL6A POLDIP3 RPL8 HNRNPF AHCTF1 DCD SNIP1 NLE1 WDR12 ENO1 PSMC4 GFPT2 KRT8 RBM22 KRT9 RPL14 KRT17 EEF1G RCC1 SERPINH1 HARS1 EIF3G ACTR3 H1-3 PSMC3 CNDP2 KRT6A DAZAP1 DEK KRT77 NMT1 DSG1 AHCY POLR1F EIF3F LSM14B CLPX ACTB LUC7L2 HSPD1 H2AX DDX47 PABPN1 HP1BP3 RPL3 ATP5F1B KRT18 RBMX2 BBLN DDX39B UQCRC1 EIF4A1 CTBP1 DSC1 RUVBL2 KRT16 PABPC1 RPS25 CDC37 H2BC12 TUBB4B KRT6B DLST KRT10 STAU1 TUFM FYCO1 YBX1 KRT1 KRT2 EIF4A3 KRT78 ST13 DDOST LIAT1 PPP2R2A PGD AZGP1 LYZ EEF1A1 HBD NUCLEOLIN SRSF6 EBNA1BP2 RPSA ETF1 INO80B NAP1L1 GDI2 TUBA1B CMAS RPL29 DARS1 LMNA CCDC86 NDUFV1 RPL6 PIP4K2C RPS27A FSCN1 KRT5 EIF2S2 THUMPD1 RBM34 TXNDC5 TUBG1 ALB TUBB HNRNPK

Column: mmc2.xlsx-BP_7μM_PFD_70μM-Unnamed_13
Genes (78): NLE1 WDR12 KRT16 PGK1 YBX1 RAD21 EIF2S2 EIF2S3 H1-3 CSTA FEN1 RPS27A LYAR HRNR FSCN1 EBNA1BP2 RUVBL2 DDOST AZGP1 PLEKHG5 ATP5F1A KRT2 DEK RBM22 KRT10 ACTB LYZ RBM34 KRT6B RBMX2 KRT8 EEF1G DCD ACTR3 MAT2A RCC1 TUBA1B KRT6A BBLN PDIA6 ALB ACTL6A GAPDH KRT1 HBD SF3B4 AHCY KRT17 RPL6 SERPINH1 DSP DIRAS2 TUBB KRT13 EIF4A3 KRT78 SMARCE1 AHCTF1 ENO1 RPL4 ATP5F1B KRT9 PABPN1 NDUFV1 CASP14 STAU1 LUC7L2 RBBP4 DLST ACADS DSG1 HNRNPH1 DSC1 KRT5 KRT14 EIF4A1 EEF1A1 TXNDC5
